Paper: PMC6642166
Source: Rummagene, which extracts columns of genes from supplementary tables. Genes are given as human symbols even where the study used another organism, and not in the table's order.

Column: 41467_2019_11174_MOESM3_ESM.xlsx-Fig_1g-NAME
Caption: Source Data
Genes (21): RPS24 MRPL21 RPS2 RPS7 RPS27 RPL10 RPL31 RPL22L1 RPL23 RPL37A RPS11 RPS5 RPS4Y1 RPS27L UBA52 RPL36A RPL6 RPS17 RPS23 RPS15A RPS3

Column: 41467_2019_11174_MOESM3_ESM.xlsx-Fig_1h-NAME
Caption: Source Data
Genes (29): EIF3M RPL31 RPL36A RPS15 EIF3K RPS5 RPL22L1 RPS27 RPL23 RPL6 RPS23 RPS3 RPS2 EIF3G EIF3J EIF4G1 RPS7 EIF4A1 RPS4Y1 RPS15A RPL10 RPS11 RPS27L PABPC1 EIF3B RPS24 RPS17 RPL37A UBA52

Column: 41467_2019_11174_MOESM3_ESM.xlsx-Fig_1i-NAME
Caption: Source Data
Genes (23): GM2A CLTB RRAGA RRAGD AP1M2 GBA1 CHMP2A CD63 RRAGB CTSA CHMP2B WIPI2 LAMTOR3 LAMP1 RRAGC GAA LAMTOR1 CTSB LAMP2 NPC1 CTSD PSAP GLB1
